Paper: PMC7927887 (part 2 of 2)
Source: Rummagene, which extracts columns of genes from supplementary tables. Genes are given as human symbols even where the study used another organism, and not in the table's order.

Column: 2019_235424_BAUER_SUPPL_TABLES.xlsx-T7_Salmon_DESeq2_Gene-Unnamed_1
Genes (100): MCFD2, MTUS2, FMN1, S1PR5, RAB2B, NLRP11, MAP1B, EYA1, NLGN1, UBFD1, STARD5, ITGA8, PRF1, SMPD3, JAKMIP3, TMED7-TICAM2, ANKRD29, GABRB2, EREG, KCNN2, ADRB1, SLC4A5, SSTR2, PCNX2, DLC1, FCRL6, IGFLR1, PLCXD3, MAMLD1, PEX12, SULT1A1, SLC47A1, CD69, HPSE, EMILIN1, DAAM2, CA5B, SALL2, SLC28A3, SYNJ2, GABRA2, SLC2A12, CDC42BPB, TMC6, CFAP61, RAB17, NOVA1, KCNH7, CD8A, PACSIN1, TMEM178A, RIOX2, RFLNA, G0S2, ASB14, DIRAS1, FLACC1, GZMA, ANKFN1, FGF14, CDH17, AEBP1, EML5, SCHIP1, GARIN2, IDH1, NT5E, XCL1, FSTL5, NBEAL2, GGA2, TMEM51, CFH, GIPR, SOHLH2, RGPD1, CCL3L3, USH2A, GDAP1, APOBEC2, TEX19, RASL11B, GDF7, SOX8, YOD1, NDUFC2-KCTD14, ZNF30, UNC13C, DCDC2, IL1B, MCF2, CD9, SLC14A1, ARK2C, LCN12, ERVMER34-1, SUSD4, RPE, MUC4, SRRM5

Column: 2019_235424_BAUER_SUPPL_TABLES.xlsx-T8_Stringtie_DESeq2_Gene-Unnamed_1
Genes (94): IQCJ, ERVMER34-1, PSAP, ACBD6, TMEM183A, CACNB1, RPL4, GPR132, IQCJ-SCHIP1, GRID2, SPDYE3, CFH, ADGRE3, RDX, IDH1, EREG, ZNF133, DLAT, MCFD2, CD69, MMP25, CD9, FLI1, FAAP24, PEX3, ALDH3A2, PPME1, PRF1, SALL2, GDF7, CFHR3, ARK2C, ZNF208, SNRPE, C8orf34, MAMLD1, KCNH7, IFFO2, KLRK1, SPMIP3, CCP110, NAV2, ZNF234, FMN1, PROM2, HRK, ANKRD46, RECQL, JAKMIP3, PIGF, TAS1R2, RASL11B, MT-CO2, CSNK2A1, FAF2, SLC47A1, MLLT11, IL12RB2, CDC27, CXorf65, CD8A, NABP2, ALDH4A1, IGFLR1, YOD1, JKAMP, PLK2, AEBP1, TOP1, APOBEC2, SLC2A12, SYNJ2, U2AF1L4, RIOX2, TCL1B, NT5E, ITGA8, FRAS1, USH2A, SLC14A1, SCHIP1, VTA1, NLGN1, NFE2L1, DOLPP1, STARD5, EARS2, PACSIN1, UEVLD, NLRP11, PIGN, EMILIN1, G0S2, MAP1B

Column: 2019_235424_BAUER_SUPPL_TABLES.xlsx-T9_Salmon_DESeq2_TX-Unnamed_1
Genes (372): NKRF, LARP4, VPS13D, RAB30, STAU2, TSKU, RPL15, CCDC91, AMACR, FOXRED1, FADS3, TTC5, HSF4, CCNC, HLA-F, FBXL19, DPH5, TNFAIP2, TTC4, CRBN, CYBC1, ITGA2, ZNF235, ZSCAN5A, FASTKD1, ZNF317, MARS1, STX16, FTH1, ZNF343, HINT2, BLOC1S1, SRRD, COL19A1, UNC93B1, WARS1, IDH1, PLK2, TRAPPC6B, IMPDH2, CSNK1G3, ZNF599, TXNRD1, EYA1, EXT2, CNIH4, MECP2, STARD4, GIGYF2, MYD88, GNB3, ZNF224, TNFRSF1A, GRID2, SLC7A7, PKP4, ANKFN1, P4HB, BTN2A1, MRPL55, BNIP2, ATG13, CNPY2, IL1B, MYO15B, ADNP, INTS6L, IRF5, HDLBP, RHBDF2, ARID4B, ETFB, SEMA3E, NT5E, SIRAL2, JAKMIP3, RPS3A, CDCA3, GK5, COPS8, ZNF347, BDH1, ACP3, DHX58, MZB1, IGFLR1, COPZ1, PPP2R2D, STAT2, GPR132, CFAP54, PDK1, TMEM14C, SLC2A12, PIGS, HPSE, SLC22A9, VASH2, EIF5A, ARHGAP5, MCF2L, RTKN, NKG7, STRIP1, COQ8A, KCNN2, CCL3L3, BRD9, AMD1, MPHOSPH9, ADRB1, SLC4A5, MCTP2, CSNK2B, MAN2A2, PNKP, GPATCH2L, AZGP1, PRMT7, RPL26, ZNF836, DCAF17, USH2A, WAC, PCMT1, SOHLH2, TARBP1, GUCY2D, RHOBTB2, NAV2, PHF19, SCRN2, FAXDC2, BUB1, DHX9, PTPRF, ABCA7, ASB8, ATP6V0D1, ANKHD1, RPS10, DAAM2, PCDH9, AGBL3, SYNJ2, SNRPN, METTL8, LEPROT, PSME2, GTF3C1, CHTF18, SUCO, STPG2, CDC42BPB, CAPN2, HSP90B1, RPS7, ETV6, MCAM, ZC3H11A, TMEM150C, SHROOM3, LCN12, GMIP, GANC, ZNF555, TAX1BP1, RMP64, KCNH7, EWSR1, MAP1B, UBP1, SPTLC3, VRK3, FMN1, NID2, XBP1, ACBD4, MID1IP1, SLC47A1, SLC14A1, CCDC127, MTERF4, RIPK3, SLC37A3, PRRC2C, CCNA2, YOD1, ERLIN2, MTMR10, UFSP2, RBM23, ZNF331, CIAO3, USP33, SERTAD2, SNRPA1, PPP5C, PSMB8, CPSF7, SLC38A6, E2F6, TMEM214, ZDHHC16, METTL17, MARVELD3, RAB5IF, RHBDD1, BRF1, CXCL2, VDAC2, EIF4A3, ACBD6, CCDC97, LDAF1, EHD1, OXA1L, CAPZA1, ISOC2, MMP23B, CLIP3, DENND3, CA5B, ALDOA, CLDND1, SUN1, ORAI2, G0S2, EIF4G2, USP47, DNAJC14, SAMSN1, MROH8, DYNLL1, SLC35D4, CLASRP, SSBP1, MED6, KLRK1, NUP98, CD9, ERCC4, FGF9, NLRP11, TPH1, ROBO1, FKRP, CARD8, FHIT, NOP53, LAMTOR4, EME2, SSTR2, SMPD3, DEF8, SLC2A11, ABTB1, GIMAP2, USP15, UQCC1, STARD10, ORC4, TMEM171, TACC3, EIF4A2, MRNIP, STIMATE-MUSTN1, TMEM178A, MAP3K19, ARPC1A, TMEM8B, TEX19, ARK2N, NBEAL2, EMILIN1, SEMA4F, NDUFS8, MCFD2, SELENON, SPMIP3, ZNF385B, PNPO, ARHGAP4, CD63, HMG20A, INPP5K, HDHD2, SPAG16, GDF7, PDIA4, ZNF529, ASAH1, ITGA8, MTERF2, GALNT2, GARS1, PPP1R2, ARPC2, HRK, CFI, IL16, WDR11, SNRPE, TSPAN14, KLHL12, AGPAT2, MRPL37, AEBP1, EFCAB13, APBB3, TRAF3IP3, IRAG2, CD74, APOBEC2, BLNK, PABPC4, SRRM5, DOCK7, PLCXD3, SAP25, CDH23, CYTH1, PIF1, RRAGC, PGK1, ZNF133, DNM2, PTK2, PLAGL1, EREG, GIPR, GZMA, TRIM55, ERVMER34-1, FCRL6, STAMBPL1, NKIRAS2, C7orf25, LRSAM1, GBP2, ELP6, RASL11B, ZNF791, POLR3E, ZNF792, OS9, SALL2, SRC, SPP1, CFH, DRG2, ZNF655, EDEM3, HOMER3, B9D1, KLHDC4, RIOX2, BBS1, RACK1, SUGP1, MIB2, NDUFC2-KCTD14, CD69, EIF2AK4, SEC23B, GABPB2, AAAS, ANXA3, SORD, TTLL4, CNTN5, FGFBP2

Column: 2019_235424_BAUER_SUPPL_TABLES.xlsx-T9_Salmon_DESeq2_TX-Unnamed_2
Genes (372): PRMT7, GBP2, MCF2L, ARPC1A, HINT2, KCNN2, PTK2, INTS6L, TRAF3IP3, MRPL55, SLC47A1, ZNF655, VASH2, ROBO1, SUGP1, CCDC127, ACP3, CD74, GABPB2, HSF4, MRPL37, ITGA8, ERCC4, ANKFN1, TNFAIP2, ETFB, STAT2, ARID4B, TARBP1, INPP5K, ARK2N, TTLL4, ZNF331, MYO15B, WAC, BNIP2, SLC2A11, FCRL6, USP47, GALNT2, SAP25, MAP3K19, CAPN2, SLC4A5, TMEM150C, WDR11, FBXL19, AGPAT2, EHD1, STAU2, EXT2, ZC3H11A, EIF4A2, IRF5, HSP90B1, AMACR, CHTF18, GRID2, RPL26, TXNRD1, CCNC, IMPDH2, PLAGL1, NDUFC2-KCTD14, STARD4, ANXA3, APOBEC2, SCRN2, TMC6, GIGYF2, CD9, AEBP1, ASB8, MZB1, ZNF529, SNRPN, B9D1, CNPY2, RIOX2, GANC, NBEAL2, HLA-F, SEMA4F, POLR3E, MAP1B, SPMIP3, TEX19, MID1IP1, COL19A1, SLC22A9, GPR132, COPZ1, BDH1, IGFLR1, NDUFS8, AZGP1, E2F6, GIMAP2, DNM2, VRK3, RHOBTB2, JAKMIP3, RPS7, ERLIN2, CXCL2, ISOC2, LDAF1, RIPK3, BBS1, SPTLC3, TTC5, LARP4, EIF5A, SNRPE, FMN1, STRIP1, OS9, GMIP, SLC37A3, MMP23B, TACC3, VDAC2, RPS10, MTERF4, METTL8, TSPAN14, ZNF317, NKG7, LCN12, KLRK1, NLRP11, MTERF2, SUN1, PPP5C, SAMSN1, RTKN, ARHGAP4, IDH1, USH2A, STIMATE-MUSTN1, APBB3, RRAGC, CLASRP, SELENON, ATG13, C7orf25, EIF4G2, DRG2, LEPROT, EYA1, STX16, SIRAL2, BLOC1S1, CNTN5, RPL15, MRNIP, MYD88, VPS13D, ARHGAP5, G0S2, MED6, UNC93B1, NKIRAS2, STPG2, GUCY2D, TTC4, PDK1, FTH1, RMP64, EIF4A3, AAAS, ALDOA, SNRPA1, CDCA3, SUCO, BUB1, MCTP2, DEF8, PCDH9, CRBN, YOD1, ZNF133, NUP98, GZMA, UBP1, EWSR1, ZNF555, GTF3C1, TNFRSF1A, SLC7A7, MARVELD3, GDF7, SOHLH2, CAPZA1, CSNK1G3, GNB3, SLC38A6, LAMTOR4, IL1B, EREG, EMILIN1, SPAG16, MTMR10, ADNP, NOP53, ORAI2, DCAF17, RAB5IF, ZDHHC16, EDEM3, PSMB8, USP15, ZNF347, ELP6, SERTAD2, TMEM14C, HRK, PCMT1, FASTKD1, FGF9, CD69, PNPO, HOMER3, RPS3A, UQCC1, EIF2AK4, CCDC91, SLC14A1, CCNA2, ACBD6, PDIA4, FOXRED1, SEMA3E, ATP6V0D1, TAX1BP1, SRRD, ITGA2, CD63, CDC42BPB, STAMBPL1, MAN2A2, SSTR2, RHBDF2, NKRF, ARPC2, SLC2A12, CLDND1, MECP2, KLHDC4, PLCXD3, KCNH7, TMEM178A, CYTH1, TRIM55, DNAJC14, RBM23, WARS1, MPHOSPH9, TPH1, ADRB1, CNIH4, TMEM171, KLHL12, BRD9, AMD1, MIB2, LRSAM1, SHROOM3, RHBDD1, FKRP, CIAO3, P4HB, EFCAB13, ZNF836, CA5B, HPSE, STARD10, RAB30, ETV6, NT5E, PIF1, DYNLL1, PPP2R2D, NID2, TSKU, METTL17, SSBP1, CCL3L3, PHF19, ZNF792, TRAPPC6B, CLIP3, ZNF235, PABPC4, IRAG2, ERVMER34-1, GIPR, HMG20A, OXA1L, NAV2, ZNF791, SRRM5, ANKHD1, CDH23, ASAH1, CFAP54, CARD8, FADS3, EME2, PGK1, IL16, PSME2, COPS8, BRF1, MCAM, FGFBP2, HDLBP, ZNF599, DENND3, PRRC2C, FHIT, XBP1, SLC35D4, ORC4, BTN2A1, CYBC1, SORD, PKP4, DHX58, BLNK, PLK2, PIGS, HOMEZ, USP33, MCFD2, ZNF343, CPSF7, SALL2, MROH8, ZSCAN5A, SEC23B, HDHD2, CCDC97, DAAM2, DPH5, SRC, SPP1, CFH, ZNF224, PNKP, RASL11B, GK5, TMEM214, DOCK7, ABTB1, UFSP2, GPATCH2L, ZNF385B, SMPD3, DHX9, SYNJ2, CSNK2B, FAXDC2, AGBL3, CFI, PPP1R2, ACBD4, TMEM8B, ABCA7, COQ8A, RACK1, PTPRF

Column: 2019_235424_BAUER_SUPPL_TABLES.xlsx-T10_SUPPA2_TX-Unnamed_0
Genes (594): TMEM221, ANKK1, CCR2, GALNT5, CEND1, CD83, CRTAP, CHCHD5, PLP2, KPNA4, PPIB, HSPA1A, GON7, EFR3A, HK2, EIF3CL, KCNJ3, TMEM109, F2R, ERVMER34-1, ERFL, ZNF792, CCDC170, CD2BP2, FOXO1, HNRNPA3, AIMP1, GOLPH3, SLC49A4, ODAD4, S100P, EIF2AK3, SATL1, LRRC63, CTSK, HPCAL4, CNOT11, PLCXD3, LY86, PLXNA1, PPP1R3B, FDX2, LDB1, PCDHB5, AMIGO1, MAP1A, GPATCH11, RPAP2, CYP8B1, FBXW8, PWWP2B, GAREM1, PRR15, TFCP2L1, TLCD4-RWDD3, TRAM1, STIMATE-MUSTN1, SYCE1L, ATP5MC3, NPIPA3, FAM220A, LDLRAD1, PTGS2, HSD17B13, NOXA1, GSTO1, SNRPB, EID1, AGPAT2, SMIM17, AGO4, NPIPA5, SLC18A2, MISP3, PCNA, TLR8, CXorf58, UNC5CL, NRROS, TMEM14C, TESK1, SMIM15, CD79A, KISS1R, ZBTB43, NUFIP2, NFYA, C2orf69, XTBD1, CAMKK1, CHSY1, GYPE, ISL2, NIBAN1, ZBTB18, TXLNA, TRIM67, EMG1, MSH2, TGFBRAP1, NDUFS4, KLK14, NDUFA13, CLDN19, RBP7, POMGNT2, ZNF768, FAM168B, CALN1, GPRASP1, ZBTB22, CD5L, FRMPD4, KNG1, SULT1A1, EIF3A, FAM133A, KLHL31, HSF2BP, ADI1, CYSTM1, ANKRD34A, NTN5, EEF1G, PPP1R14D, CDKN2C, SRPRB, C17orf114, DCLK3, RGPD2, MGAT3, WFIKKN1, MRPL23, CTF1, TMPPE, TLDC2, HINT2, SLITRK2, DNAH8, MMACHC, VMO1, TMED3, GLRA1, WTIP, RBX1, SMTNL1, SGTB, UQCC4, EPHX3, POLE3, PJA2, PCDHGA6, TMEM121B, MYLIP, RPL9, GABRR3, VEGFB, SELENOT, SMC1B, AMER2, TMED4, PHF2, OPLAH, TMEM102, CLIC4, MTHFD1L, IFITM2, RD3, SAMD15, COL6A6, AP1S1, TAX1BP3, VKORC1L1, NOL7, RLN3, XCR1, RUMY3, ID2, CTCF, GNRHR, SDC1, SASH3, BCL2L2-PABPN1, ITPRIPL2, GRPEL1, SOHLH2, PIGBOS1, MOB3B, ADGRG4, TMEM258, RNF126, RAX2, RBMXL1, MRPS21, ELAVL3, RNF180, PRR12, TMEM200A, RAB41, DCLRE1A, SPACA5, LOC102724428, LYPD8, USP51, RNASE4, SNRPN, SCFD2, XKR5, SAMD1, EPDR1, SNAPIN, S1PR4, SCGB2B2, CLIC2, TSR3, GPSM3, SP6, KCNH4, CHRNA9, ARL11, SNAP29, CASP14, FGF9, ANKHD1-EIF4EBP3, TMIGD3, LMBRD2, DCTPP1, ZBED8, GTSF1, DNAJC1, CHSY3, POC1B-GALNT4, ORC1, S100A8, BATF3, TUBB4B, TWF2, PVRIG, BICD2, RNF11, ID1, HLA-DRB1, MOCOS, HSPE1, C1QA, UBE2L6, RIMKLA, TCEAL8, SCD5, MRPL40, XRCC6, APOBEC3C, DENND2D, ZNF428, ANXA7, PWP1, GRIN3A, C5orf15, RAB40A, TMEM97, ZNF835, PCDHGA4, ZNF316, SERINC3, PCDHGB6, BOLA1, NHLRC4, PPA1, MEX3A, DEPTOR, SURF1, B3GNT2, TEX29, DYNLL1, GPRASP2, POMK, KDM7A, RPS4Y1, NPIPB15, CDKL2, SLC30A4, SERTAD2, RIGI, CABLES2, CMSS1, PPARD, RAB44, TIPRL, TMEM225B, F5, EVPLL, NACC2, ST20-MTHFS, ACKR3, ZNF845, NPW, IGFBP7, SNX18, SRSF6, C1QBP, POLR3K, PLEKHO2, SLC1A4, ITPKB, MIP, RHOF, MRPS34, EPHX4, TNFSF12, UXT, GPX1, C6orf62, BSPRY, CCNA2, POLR1F, RAB5IF, CCL4, DERL1, TTI2, HBA1, C1orf146, SNRPE, IFFO2, PLA2R1, NPIPB6, PLIN1, UQCC5, CIBAR2, SPCS3, RNF5, E2F3, MTF1, KIAA0319, DIPK1B, CADM4, SLC36A3, DNAAF2, CD53, GP1BA, LRGUK, CHPF2, PYGO1, HLA-A, CDC6, TAF11, MRPS25, TACR1, TMT1A, KLHL12, LATS2, RPL23A, PCDHGB4, KAT2B, C9orf78, RBAK-RBAKDN, BMPR1A, EMILIN1, ADAMTSL2, BOLA2B, TRMT61B, WNT5B, HLX, C1orf122, TRIM72, HEMGN, LSM2, KNOP1, ZNF443, PCDHGA10, TST, DRC5, TNFSF15, ERO1B, ZNF99, THRAP3, RSPH9, CD5, FHIT, EEF1AKMT1, NFKBIB, TMX1, MICA, JCAD, TTC4, TIPARP, RORB, BAAT, KIF14, CHAD, FKBP2, FUCA2, FAM20B, TIPE3, FCGR3A, FCN1, BTN1A1, TMED7-TICAM2, FABP3, HCST, H2BC4, SP1, LAPTM4A, CHST5, CMTM8, TADA1, SLX1B, ALDH1B1, PELI1, KCNK10, SNURF, DSCC1, ING2, CCDC83, MAP1LC3A, KLF11, SLC7A5, SLC17A5, MFAP1, SIX5, KIAA0040, SAMHD1, SUSD5, GLRA3, NELFB, RPP21, TENM1, OVOL3, ZBTB3, SLC19A2, HSPB1, AKIRIN2, SPTBN1, KCNMB1, CCN1, PEBP4, CITED2, NSA2, NUCKS1, ATP5MF-PTCD1, MAMLD1, RAB43, PLEKHA6, PCP2, NLRP9, RAG1, BTAF1, ZAR1L, RPL17-C18orf32, BCAS2, EREG, AZU1, ZNF256, KIF24, IER3, SAP25, LRRC25, RGCC, PBDC1, PDE7B, TEX12, BTNL2, UQCR10, NCK2, ZSCAN5B, GPT2, PRF1, VPREB3, UFL1, BGLAP, DEMA1, DUSP8, WNT4, MAPK8IP2, GNAZ, RTL8A, SNRPD3, NAA20, OTUD7B, IFIT1, INSYN2B, FPR3, PCDHGB3, KCTD2, GPR157, PDGFRL, TMEM140, MRPL15, POLR2L, MAP3K1, CDA, UNC5C, IGLL5, VPS37D, NEDD4, NDUFB9, NFAM1, MUC5B, APELA, MYC, GNG12, DDX1, SIK1, JUND, POP7, ACMSD, RNF130, DNAJB9, ZNF436, FAM199X, EIF4EBP1, ODC1, TRIM44, TMEM198, OSER1, CCDC188, CDRT4, NACC1, SMIM30, PCDHGA9, LAMP1, RGS17, TTPA, FUT9, SRL, GADD45G, LURAP1L, MIX23, STRIP1, HOGA1, ZSWIM1, TMEM127, HEY2, CD68, CIRSR, RASL11B, CPLX4, H2BC6, VRTN, PANK1, SACK1H, BARX2, PEBP1, CYBB, TMEM87B, ZNF860, MKKS, SLC71A2, FAM174C, STRAP, TUFM, PCDHGB7, PLIN4, RPL36A-HNRNPH2, CDKN2D, F2RL1, RCBTB1, ALPK3, HIPK2, ALOX12, RGL1, TRAT1, LRRC19, RDH14, CNGA4, RHBDL2, IFITM1, ABCG2, TMEM126A, UQCC3, ZDBF2, NYNRIN, ADNP, RGP1, GPR34, CHST9, COA6, SLC39A7, CRYBG3, FH, C1QC, ARHGEF5, PCDHB15, NDUFC2, EIF4B, SESN1, PHETA2, CXCL14, SYK, IFI30, DLAT, LTA, NME1-NME2, ZNF80, C10orf105
